Paper: PMC4779890
Source: Rummagene, which extracts columns of genes from supplementary tables. Genes are given as human symbols even where the study used another organism, and not in the table's order.

Column: Table11.XLS-A-Unnamed_5; Table11.XLS-B-Unnamed_5
Caption: or ETI treatments were also modulated by either of the abiotic stress treatments (Table **S11A, B**)  Click here for additional data file
Genes (5): C4B CS FUT1 LYST MAP3K14
